Paper: PMC4136472
Source: Rummagene, which extracts columns of genes from supplementary tables. Genes are given as human symbols even where the study used another organism, and not in the table's order.

Column: v1.xml-Table_3-Gene
Genes (12): GTF2IRD1, MEOX2, MYOM1, ATXN1, NCOA2, ATP2A2, MYH6, PPP3CA, MYOT, MYOM2, HDAC4, NFAT5
